Paper: PMC6240145 (part 11 of 16)
Gene lists read by software from the paper's tables and supplementary files (Rummagene). Names were converted to human gene symbols, whatever the organism studied; row order is not kept.

Column: EC-18-0329-s002.xlsx-OB_miRNA_targets-Unnamed_24
Caption: Supporting Data 1
Genes (1532): NFATC2IP, MAP2, ANXA11, CCDC90B, GPM6B, CEP95, NF1, NFYA, RPL23, USP10, MTOR, PTPRO, RBM25, SUZ12, MED6, PGF, TEFM, SERPINB6, CFDP1, MYO10, QTRT2, BAG4, CEP162, COQ9, PJVK, YIPF2, ADAM17, ATXN2L, DNAJB1, ALDOA, GGA1, ZNF133, DUSP4, POU2F1, CMBL, SETD6, XXYLT1, ORC6, ATP5PB, REV1, CENATAC, SMARCC2, NAV1, TCP11, POLR3A, SF3B2, PRDX2, LCA5, G6PC3, USP31, ARL15, SYNE2, GSTM3, ZNF22, HOXC9, COL4A3, SLC22A3, ZNF618, HNRNPC, RNF34, SLC20A1, ACVR1C, ZEB2, LAMC3, BCL7A, MBD3, DIS3L2, SLC25A27, EFCAB6, OTOS, RC3H2, LRRC14, NT5C3A, ZNF500, TGS1, GPANK1, TMEM260, ACTB, PCDH7, ITPRIPL2, NUMBL, PARP11, PPP2R2A, KICS2, HEG1, CHST12, MSI2, TP73, LPAR2, IQGAP1, RBM26, RHBDF2, CDK4, CCDC152, INTS10, DOT1L, TGFBR1, TGDS, HNRNPA3, RAB1A, LRRC37A2, ZNF580, E2F2, NCOA1, SETD5, BRI3BP, DCAF6, PHF20L1, MANEA, LONP2, MNT, NSD1, B3GAT2, YLPM1, SFPQ, CUL4A, MAPKAPK3, TMED5, RESF1, SUCLA2, ZKSCAN1, TRIO, ARHGEF4, STXBP5, RASEF, SATB1, CBX3, TBL1XR1, VMA21, MAP1B, ZBTB35, PIK3C3, LIMCH1, CNTRL, RNF170, POMT2, FANCM, NSUN4, ETV1, TRAM2, ZNF28, CADM2, WBP1L, VWA8, RAVER1, ZNF107, ERCC1, CAPNS1, MORF4L2, AZI2, SCN4B, TMEM44, KRT10, TTBK2, USP25, TTC17, ZNF273, ZNF700, ZNF274, CPEB4, DMXL1, CCDC144A, MYB, RHOU, SECTM1, SEC22C, RPL37, RORB, ALG14, ODF2L, DNASE1, BATF2, GARNL3, RLN1, MTDH, CENPI, CDC25A, ANKRD13D, EFHC1, MMAA, ONECUT2, DICER1, EVI5, LMBR1L, APBB2, KLHL42, RIF1, SNRPA, NALCN, USP42, ZNF70, AKIRIN1, SNN, ETV6, SET, PHF20, STARD13, MIER2, NAB2, MYO19, JAG2, KLHL27, SPAG11B, KIF23, USP12, GNPDA2, RASAL2, GRIA2, TFPI, AGAP4, ID2, KBTBD7, CPS1, TMF1, VPS13B, CDCA7, STK4, PDE7A, TASOR2, BICD1, POMGNT2, UBE2I, ALCAM, THRAP3, STEEP1, A2M, USP47, ABHD2, SLC25A34, CPNE4, G3BP1, NUMA1, CDK10, AHI1, DNAJC1, ZNF165, ZNF641, SPSB1, KCTD15, ZNF805, CLK4, CALD1, SCN11A, AKT1, CXCL9, GPR161, MIDN, TP53RK, MEGF6, THOC2, FGF18, PCLAF, TRIM65, IRF2BP2, IGF1R, IAH1, NEK4, CRYZL1, RBM6, GPR135, FAM110C, MAPK11, TGIF2, EXOC3, PLEKHB2, NOP56, NFX1, SLC2A14, NUP58, MKRN2, DCP2, TMTC4, CCNT2, PIK3C2A, XPO6, RBM15, IFT27, ZMYM5, ZNF277, BCL2L2, RACK1, RPL14, ISL1, PSME4, CALU, SEC14L1, MECP2, SUGP2, TANC2, TOR3A, TTC3, FLRT3, IFNLR1, ZNF816, ARL17A, PELI1, SDCCAG8, AFF1, COX5B, CUX1, SCRN3, BAX, GFOD1, RPP14, ZNF493, SOBP, C18orf54, MKNK2, HECW2, NFIC, GOLGA8A, ARF1, BCL2L11, URGCP, ZNF85, CCNL2, NPAS3, SLC15A2, YKT6, N4BP2L2, CHKB, RALGAPA2, CPNE5, BPGM, SCNN1A, TBC1D22A, SHOC1, MZT2B, TRMT10B, EIF4A2, TBX3, TCTN1, DENND4C, GNAS, CES2, HLA-DQA1, EML5, KIF13A, ENOSF1, RAB18, ABCC2, MED13L, TMCC3, DOCK9, BRWD1, RAC1, NOTCH1, CAMK2N1, DENND11, ZHX3, ASH1L, ANGPTL4, USP53, UCK1, CASP7, TMEM74, UBE2Z, PLPPR4, DCUN1D1, ZSCAN29, MTHFSD, ZC3H6, TMC6, RBBP5, MDH1, SUSD6, DRC11, RBM39, RDH11, DCAF7, TMC5, SMC5, FKBP11, OPHN1, SRSF4, RORA, HNRNPA1, STAU2, CDV3, PWWP2B, FSTL3, ZBTB4, GSE1, MLXIP, UBQLN4, KCNRG, NSUN6, RHBDD3, MRPL38, SYMPK, CTSB, SFXN1, PILRB, FAAP24, MED29, ART3, PURB, USP28, SSBP1, BBX, PPP1R9B, DENND5A, GOLGA4, C4orf33, TRIM38, SCMH1, TTC27, SLC22A25, RPLP2, DLG1, SMAD2, PCNX2, UBN1, RSBN1, TLL1, SLC7A1, DRAM2, RNF207, KCNN3, PRKAA1, BCOR, DLEC1, LRCH3, SCUBE3, PABPC3, MARK3, ANPEP, TJP2, BACH1, CDKAL1, UNC45A, EEIG1, SCAF11, SF1, C3orf22, DAND5, SESN2, SYVN1, TNS1, HPS4, PHF10, GYS1, MPV17, ME3, FXR1, SLC44A1, CA12, MYCBP, RNF213, PIAS2, PAK1, TAF15, RAB12, APLP2, TSR1, B2M, FLVCR1, ACKR3, UACA, VPS8, SLC1A5, NUDT10, DDX59, ZNF207, ZNF124, KNOP1, CUL3, ARMC8, MOB3B, CNNM2, TFDP2, TCF12, ZNF567, TOP2A, GXYLT1, PFDN1, CDA, FBXL3, SIRAL2, TRAK1, ABHD18, ZMYM2, HOXB3, SLC25A37, TRIM4, WDR41, EWSR1, CXCR4, GON4L, IFI16, TMEM144, ZNF708, PPDPF, KLK13, WNT1, PRPF39, KLHDC4, OSTM1, ENTHD1, FRYL, CLNS1A, SAPCD1, SMARCA4, PDXDC1, NRDC, TMEM63A, CPA3, AP1AR, FAM133A, JUND, TGFBRAP1, ADARB2, EXOC7, MVB12B, STRBP, ZNF100, RUFY3, OSCAR, COL5A1, HNRNPL, CANX, ANK2, CDY2A, TRAPPC13, SERAC1, ENTPD4, FBXO7, ARL17B, ZNF333, CHD2, MAZ, VGLL4, SMAD4, RANBP2, ABLIM1, NMT2, MUC3A, MRPS5, AKIP1, LRP11, RSL1D1, THRA, ZNF430, ZNF451, PKIA, TRAPPC10, LRPPRC, ANK1, ZNF264, TMEFF2, TMEM201, EIF3A, MRPS31, FOLR1, AVL9, CDC42BPA, CHD4, EIF3I, PARP3, DZIP1L, CSRP1, KCTD14, AKAP11, ERP29, TOR1AIP1, RICTOR, MYLK, ST3GAL3, PRKD3, FAM221A, HOXB6, MYLIP, FANCA, ANKRD9, PPP4R3A, NUAK1, PDE4C, AKAP8L, RPS10, ACACA, PRKAB2, BRD2, MFHAS1, ANKH, NBPF12, TPGS2, TMEM43, GART, CLK1, ALDH8A1, CD83, FBXL17, CDK5R1, RAPGEF2, TMEM216, ZNF346, SZRD1, NCAPD2, RAD21, WSB1, KRT18, MED26, SLC22A15, WSB2, NFKBIZ, TBX19, OGT, CEP152, MT4, FOSB, NOL4L, CELF1, PHF11, KMT2A, PPP1R3E, PIP4K2A, DNASE1L1, TRIB1, ZNF304, PHPT1, UNC13A, PPEF1, ZNF10, RNF150, PLA2G5, MKNK1, VPS13D, PATL1, SPN, CISD3, FAM9B, PPA2, PYGO1, SQSTM1, SLC16A3, ZCCHC8, RSRP1, PLAT, CDC42EP3, MIER3, LUC7L3, YBEY, UBE2K, USP34, COX16, EMC1, PRKAR2A, ST6GALNAC4, GLRB, CYP1A2, LPP, ZCCHC2, TSC22D2, PIEZO1, CAPRIN1, ORC2, VEZT, OTUD7B, FAF1, PHYKPL, PLCB4, ORAI2, ASXL2, RIMKLB, OGA, RBMS3, ZNF213, AKAP10, ASB7, CDRT4, GNL3L, FUNDC2, USP4, PNPLA3, CCDC91, SCARA3, E2F3, ZBTB47, TNFSF11, RPS15A, TAMM41, RPL22, P4HA1, KDM6B, WASHC4, GTF2B, TENT2, PACS2, PHKA1, HAUS2, LDAH, DMD, TOX3, PGAP1, SS18L1, SNW1, NFE2L3, ATP13A3, XRCC2, VAPB, SMIM14, CRCP, MACF1, SLC26A11, SLC35E4, SLC6A14, PLEKHH1, PPHLN1, YIPF3, BRD10, ZNF44, MYOF, AGRN, DCLK1, VPS13C, TNFSF15, TAF1C, ZBTB41, GLOD4, IDH1, TCAF1, EEF1A1, OSBPL3, NCAM1, DTWD1, EIF3M, EGLN3, FBXO9, MTMR9, UBE2L3, PLCG1, DNAJC7, OSBPL10, SKI, WDR74, BCLAF1, CAMKK2, ZNF532, ANKRD13C, FGFR1, COA8, CLIC4, PPP1R3A, SPG21, KLHL29, SUDS3, RHBDD1, KIAA1549, TNKS2, TTC14, ZBTB40, POLR1B, DNAJC22, NR2C1, ESCO2, DST, PTPN1, LCORL, ERAP1, KDM4B, SMURF2, MARCKS, TMEM154, BOD1L1, ASPM, GPALPP1, PRKAR1A, ITPRIP, JAK2, PON2, NEK1, CCNE1, CTPS1, SPEN, FOXN3, SPRY2, TRPC3, GAPVD1, GREB1L, NDUFA5, C15orf40, CNOT3, CHST3, NMNAT2, SELENOH, EPHA3, TIMM8A, DOCK5, ATP1A2, DHX9, RBM27, TRA2A, IDS, SYTL4, SNRNP200, COA1, PCDH9, MRC2, ARHGEF12, PNP, INO80D, TAFA3, IST1, PPRC1, ATP7A, TNPO1, RFXAP, ZC3H7B, OFD1, SPTBN1, PTPN13, ARHGEF10, EML2, C5orf24, URI1, MTCL2, GPATCH2L, RBBP4, GLG1, PSMB7, ZC3H11A, SMN1, DIP2C, HHAT, DDX50, AP3M2, VAV3, C1orf122, RBBP6, GALNT3, ATXN7, RBM41, HECTD4, ZFAND6, MSH6, MCTP2, SRF, EXOSC6, TMEM256, CLEC11A, SENP3, LUZP1, PRKRA, ZDHHC11, POU6F1, B4GALT6, RBM4, PAXBP1, CAMSAP1, ABCA5, GSPT1, VHL, SMAD1, PRR11, CYCS, ABCB1, NDE1, ATG9A, BTF3, MMD, ERICH1, CD44, RIOK3, MAPRE1, SLC25A16, SLC25A40, MDM4, FBXO45, COPS7B, NKAPD1, ALMS1, MTPN, ANAPC5, ABCC3, TAF1D, RUFY2, KCNJ2, FOXJ3, KRT14, FNDC3B, BLTP3B, RPL39, SFXN4, MBNL1, IQCN, METTL3, NUP210, MYO1D, ATXN7L1, CPLANE1, VMP1, GNAZ, PREPL, FZD1, SLC7A11, ZNF395, B3GALT6, TP53, PSMD7, VTI1A, KIAA0232, PSCA, TNPO2, TPD52L2, OCIAD1, OTUB2, PKN2, IQGAP3, RABL6, SOS2, CEP350, ESCO1, DHX57, EID3, CELSR3, SPIN2A, RLIM, PALLD, RRP1, NPNT, SSR3, AURKB, LATS2, MSLN, ADO, ARHGEF7, LAMA5, TOB2, NLRC5, ANXA7, RPL5, PI4KB, SLC60A2, TAF9B, ARGLU1, RBM22, OGFRL1, ZNF573, DENND1A, MAP3K20, ZFHX3, NET1, RNF115, SIKE1, PIK3CD, ZNF12, RAPH1, ATM, SRSF8, UBA6, STT3B, BAG2, TLCD5, CYP1B1, ADAM33, LNPEP, MCM8, DHODH, FDFT1, LAMB1, RIMS1, DDX46, PDPK1, DSTYK, LAMP1, ASXL1, ZNF518A, DENND1B, TMED10, NFAT5, SLC26A7, APMAP, FBXW12, USP33, FZD3, NCOR2, RREB1, WDR90, PBRM1, IFNA1, SLC26A6, KCTD12, SAP30L, HSP90B1, PRDM5, SCFD1, SRGAP1, EYA4, C1RL, MST1R, IRAK3, CCDC150, EXT1, LNX1, TBC1D20, TRPS1, DUSP2, GTF2H2, BBLN, NODAL, EIF2S3, ANKRD20A1, RDH13, ABHD11, POPDC3, REV3L, ERO1A, QKI, PCSK6, AVIL, LTN1, ELMO2, C14orf39, CBX5, L1CAM, OSBP2, RPL35A, MIB2, EID2B, SGSH, CNOT4, RAB26, KTN1, KLF13, CBL, CDK3, GP2, IPPK, PSMD10, RELL1, PIK3CG, ZNF611, FOXP2, TRMT61B, GALNT11, CCDC180, KLF3, COL7A1, ZNF786, ZNF583, SLC19A2, NAA25, MFGE8, SURF1, MID1, TSLIG3A, NETO1, SOCS1, RAB40C, PAPLN, SFXN3, JPH3, CNOT7, ALG1, POMZP3, CFLAR, MPZL1, DIP2A, GABRE, NEMF, ZNF195, CBR4, KIF11, HEATR6, DDX17, AKT3, SFI1, PFKFB2, DCLRE1C, SLC52A2, RAI1, PDCD6, ANKHD1, CASP4, SATB2, SNRPN, PEX3, MINDY1, INTS4, CHD7, MUC6, POLR2J, HIC2, DNPEP, CFAP69, EME1, RNGTT, EIF3B, EIF3C, UBXN2A, POFUT1, CD9, PAPPA, GRAMD2B, ILF3, TPR, SLC12A6, BMPR1B, SPG7, PMP22, CWC25, POLH, KDM2A, UBALD2, TMT1A, OBSCN, NCDN, CEP97, ZFYVE16, FGFR1OP2, EPG5, CYP3A5, SMC4, HERC4, FAM13A, LTBP1, BRCA2, GAS2L3, ID4, RAD18, CMTM7, ATF6, NDUFS8, ERLIN2, PSD3, BEND7, ATOSB, RAB3GAP2, ATP8B1, CBFA2T2, PHOX2A, FAM161A, NMNAT1, GCNT7, SLCO3A1, AKAP1, CTTN, SLF1, VANGL1, SOX4, KIAA1217, FOXK2, NLGN3, DHX36, TNRC6B, FUBP1, KMT2E, CSAD, NIPBL, TMEM102, DENND2C, CREB1, MED17, SLC25A46, ADAMTSL4, GTF2A2, SENP7, FYRD1, JARID2, SLC7A5, USP32, EGFR, LPCAT4, CCDC22, NCOA7, XRCC5, SRSF7, PARVA, ZNF827, SREBF2, SOX2, LRFN1, KGD4, CCDC142, CENPF, IL7R, SEMA4D, SPIRE2, TAB3, UGP2, GLDN, TTI1, ANKRD10, RAB6B, LARP1B, TGIF1, BIVM, FLNB, MICAL3, SLC35E2B, PRSS1, RAP2C, TNRC6A, MTUS1, TBC1D22B, RUNX1, MECOM, COL8A1, MFSD1, SCD5, MAP4K4, MKLN1, CEP295, SYCP3, CMIP, KATNAL1, TSC1, U2AF1, SH3RF1, ALPK1, WASF1, SMCHD1, DCAF8, ZNF638, PCBP2, ARID2, ABL2, HSF5, FHIP1A, STXBP4, GALNT10, B4GALT1, EHF, DALRD3, FOXP1, PLXNA2, BRD1, TTLL3, ASTN2, SUPT20H, NOS1AP, SPTLC1, NISCH, MEF2D, U2SURP, CHTF18, GPATCH2, FNBP1, FARSB, UBAP2, MLLT3, PSPH, SPDYE1, SON, EP400, HAL, ANKRD28, ENSA, ZNF224, DIAPH1, MAN2B1, IGF2BP3, GIGYF2, MIS18BP1, HNRNPD, GJA1, LMNB2, PKM, RHOA, SLC9A1, RTTN, ZNF160, SPAG9, SLC16A7, PRDM15, TEAD1, CDKN1B, CLSPN, PRKAB1, FLT1, DSG2, NLN, IL6R, PABPC1L, PHKA2, RMND1, ANKRD36B, VWDE, PLCXD1, LPCAT3, SNRPA1, PRKAG2, NBR1, MTMR7, SLC5A3, ZNF292, EIF4A1, COL4A2, TPP1, USP1, FUS, GLMN, G6PD, SECISBP2, MDN1, GTSE1, PRPF38B, RPAIN, TMEM86B, ARHGAP21, TCF25, BTN3A1, PTCD1, ZNF254, IL12A, AP1G1, CCAR1, GTF2H2C, ACACB, ARSB, MMRN2, E2F4, ZSCAN4, RAI14, KDSR, CARD9, PTPN11, SRSF1, UBR4, MPHOSPH9, TMX3, ARK2C, SLC11A2, RNF145, INTS7, CAPN1, SPTLC3, PLAGL2, NME6, CALR, SLC35D4, BCL2L1, IER3, ATP1B1, INSR, HNRNPDL, ATP2B1, GOT1L1, LMO4, ACTMAP, TRAF4, DYNC1LI2, PNISR, YTHDC1, FAM117B, GATAD2B, ATF7IP, EXPH5, WDR11, SP140L, HRK, PCLO, ITGB1, PHTF2, IKZF4, NUCB2, AIPL1, CEP55, COL27A1, WNK1, ANGEL2, MTRF1, SLC35E1, IMMT, CCNG1, ZCCHC7, PTMA, CEP164, FBXO11, ZNF280B, WDR4, POLR2J2, TMA7, RRBP1, HIPK2, NUP153, PPP6C, ATRX, ATMIN, RAB11FIP1, PLEKHA6, PLD1, GANC, SNAP25, RALGPS2, TNFRSF10A, SRRM2, CFHR2, E2F1, MFNG, CRELD1, MINK1, QSER1, PXDN, MLLT6, SKIC8, MYC, NELL2, SOX6, BNC2, JMJD1C, HNRNPM, PIGX, KIZ, HSDL2, NASP, SIRT4, NBPF10, IFFO1, GOLM2, PEA15, PTPN12, PLXNA1, MED31, ENPP5, TMEM250, GTF3C6, ZNF675, SLC25A36, PIGY, AKAP13, BCL6, BRPF1, FAM222B, RAB11FIP3, NPEPPS, ABCC10, GSTM2, AFF4, GPHB5, SCN1B, ZBTB7A, PTGS1, CEACAM8, DDX10, SLC25A30, ANAPC16, KANSL1, PEX1, CYB561, HCCS, SLC35D2, CDK5RAP2, CCDC14, PHF14, DCTN5, DNAJC18, CHD9, CDK13, CTDSPL, FBN2, CSPP1, SLFN5, HMOX1, PRR23E, TNRC18, RPS6KB1, DYNC1H1, ZNF233, DCN, JAKMIP2, TMEM25, ATP6V0E1, HECTD3, RNPC3, ATP5F1C, RAF1, PXK, SCAF4, MYCBP2, LZTS2, MBNL2, IL1R1, TM9SF4, EPHB4, PRSS58, ANKRD13A, ZNF713, TMTC3, PGM2L1, CNN3, RABGEF1, SMC3, LIMA1, NAPEPLD, SRSF11, TMEM106C, ATP5IF1, AACS, GNAQ, CACNG7, GKN1, TRIM29, LMO7, SCGB3A2, NUP85, NKTR, ADAMTS6, RPL38, NDUFAF7, PRRC2C, TUT7, CTBP1, CYP7A1, CDY2B, SLC2A3, PRG4, ZNF692, NUP54, BRD8, PEDS1-UBE2V1, DLGAP4, SRGAP2, MTMR3, SEC61B, GGA3, LSM14B, DBT, BLTP1, GOPC, BCL2A1, KMT2C, RBL1, PHOSPHO2, ITGB8, CATSPER2, NFKBIA, PTCD3, GAD1, OXTR, ZNF30, GIT1

Column: EC-18-0329-s002.xlsx-OB_miRNA_targets-Unnamed_25
Caption: Supporting Data 1
Genes (1533): NETO1, MYOF, ZNF207, CBX5, MTPN, DHODH, BCLAF1, XXYLT1, USP25, ASB7, ZNF816-ZNF321P, ZNF224, PRSS58, RPAIN, TCAF1, B4GALT1, HLA-DQA1, ANKRD13D, AIPL1, COA8, AKAP8L, VTI1A, SF3B2, GALNT10, DMD, RAD18, PI4KB, COPS7B, GNAZ, ARMC8, KCTD14, VPS13B, TCP11, RAB3GAP2, LNX1, FBXO11, TMEM102, GJA1, SKIC8, RBM15, C14orf39, POLH, ACTMAP, TGDS, RHBDD1, FSTL3, WDR4, URGCP, ARHGEF12, C18orf54, PLEKHA6, EWSR1, RPL35A, ABCB1, MSI2, PABPC1L, MYLK, SLC35E2B, NAB2, SLF1, FGFR1OP2, ALDOA, SCN11A, TEAD1, COQ9, HECTD4, BRI3BP, GEN1, CDY2B, SLC35E1, CCDC152, IQCN, NCAM1, VWDE, NOTCH1, YLPM1, GTF2H2C, RLN1, E2F1, ATXN7L1, RBM6, CCNE1, LPCAT4, ZNF213, MTMR9, DDX59, POMZP3, OGT, SLC25A16, TMEM250, GART, PREPL, PNP, SON, YKT6, TRIM38, ABHD18, ALCAM, DRC11, PBRM1, TNFRSF10A, KLHL42, ZBTB41, CNOT4, TMEM216, CATSPER2, MTRF1, ARHGAP21, GALNT3, DCAF7, TRIM65, OSBP2, SCGB3A2, MSH6, SERAC1, NMNAT2, SIRAL2, NKTR, CXCL9, NODAL, MARK3, VPS8, ABL2, L1CAM, RBM4, ZNF70, CAPNS1, USP12, MBNL2, DENND2C, PHOX2A, MECOM, SYCP3, JUND, ZNF611, SECTM1, EFHC1, RHBDF2, ST6GALNAC4, ANGPTL4, EVI5, CPEB4, ENTHD1, GKN1, BTF3, PIAS2, PRR11, FZD3, DNAJC7, PTPN1, TNKS2, PATL1, KTN1, MTMR3, PHOSPHO2, DNPEP, TLCD5, FUNDC2, NFAT5, PRKAA1, ANK1, ASTN2, BCL2L1, TRAK1, POMGNT2, ARL17A, USP53, EEIG1, CISD3, ADAMTSL4, IFFO1, MMRN2, DAND5, AZI2, NT5C3A, EML2, PIGX, PIK3C3, PTCD3, PGM2L1, TBX19, CAMKK2, URI1, ZNF583, FAAP24, PXDN, SUDS3, QTRT2, RAB12, RBMS3, ANAPC16, KCTD12, ATP6V0E1, NUMBL, KMT2A, NPNT, CARD9, BCL7A, HNRNPM, SKI, ORC6, SELENOH, SPG7, WASHC4, VPS13C, IFI16, POFUT1, RALGAPA2, MTDH, IST1, MFHAS1, LPCAT3, FUS, TNFSF15, NFX1, PABPC3, KANSL1, AP3M2, GXYLT1, ZCCHC8, CAMSAP1, GYS1, ZNF500, CTBP1, MIER3, ADAMTS6, DDX10, SAPCD1, HMOX1, ZFAND6, RNF34, TRAPPC10, PKIA, CYB561, IER3, TNRC6B, SUPT20H, USP34, CBX3, PIGY, ABCC3, MDH1, TRMT61B, PPEF1, VANGL1, WBP1L, ACACA, TRPS1, SCRN3, CBR4, PLD1, CAPN1, ITPRIP, LSM14B, RNPC3, G6PC3, MYB, MYC, USP4, MLLT6, SLC7A11, USP47, TRIM29, DHX9, PRDX2, CENATAC, MTOR, USP32, ANXA7, ASH1L, OSBPL10, LPAR2, TNRC6A, ZNF273, IFNLR1, CWC25, ANKRD10, ZNF292, HIC2, DCLK1, RHOA, VHL, ZNF264, NEMF, AVL9, RPS10, SPSB1, BRWD1, HOXB3, SLC19A2, JAK2, BRD1, DIS3L2, TFPI, FKBP11, ACTB, KCTD15, PALLD, XPO6, AURKB, LIMA1, TCF25, TMEM43, PRKAB2, BCOR, DIP2C, RPL22, TCF12, TMEM106C, ATF7IP, TGS1, PNPLA3, CHKB, C3orf22, NCOR2, ONECUT2, HEATR6, GAPVD1, BBLN, FOXP1, TAF15, WNK1, YIPF2, GPANK1, MSLN, CCDC150, PEX1, ZNF160, RNF207, DOCK5, WDR74, PRRC2C, VWA8, NCOA1, COL27A1, PCNX2, STRBP, TP73, RPP14, ZNF493, PCLAF, PHF11, LTN1, CCDC22, RPL5, ZNF395, LMNB2, DST, CUL4A, VAPB, RNF213, MTUS1, AFF4, PRKRA, MUC3A, PCBP2, NAPEPLD, FBN2, IRAK3, TNPO1, HAUS2, SZRD1, USP28, ENSA, AVIL, G6PD, GOT1L1, ZNF100, ARHGEF4, CPA3, BLTP3B, KIZ, ATG9A, CEP55, GALNT11, MVB12B, PEDS1-UBE2V1, ABHD2, SIKE1, EME1, KIAA1217, ZFYVE16, SMN1, RPLP2, CCDC91, IQGAP3, POU2F1, PURB, PDCD6, RAI1, U2SURP, MCTP2, RDH11, PMP22, TBC1D20, GGA3, EIF3B, SAP30L, CYP7A1, ARHGEF7, EPHB4, FXR1, GREB1L, OPHN1, MRPS31, TMC5, ALPK1, ARGLU1, DRAM2, SLC26A6, INSR, TGIF1, RPS6KB1, CDRT4, ZNF638, CASP4, CCDC142, DSTYK, UBXN2A, ME3, SLC25A30, PPP4R3A, TMEM25, HNRNPA1, ZNF573, OGFRL1, MED6, LRPPRC, NBR1, CALD1, ARHGEF10, GRIA2, RNF115, DIP2A, PHTF2, GLDN, BMPR1B, DHX36, UNC13A, GTSE1, SMARCC2, ASXL1, CTDSPL, NLN, RIF1, KDM6B, PHF10, INTS7, SPTLC1, REV1, RRBP1, LRFN1, PKN2, SLC16A7, MIS18BP1, YTHDC1, POPDC3, POU6F1, EMC1, SREBF2, SNRPA1, PEA15, CBL, NUP210, CD83, ATP7A, DCTN5, LTBP1, XRCC2, LZTS2, KCNN3, FRYL, DYNC1H1, ZNF451, CNOT3, LCORL, ID2, QKI, TOR1AIP1, MIER2, KATNAL1, SEC22C, SRRM2, PKM, MFNG, INO80D, MAP2, TRAPPC13, GPR135, DUSP2, MPV17, SIRT4, CEP350, ERCC1, STK4, TENT2, RNF150, CDCA7, KIF11, COL5A1, CPNE4, NUP58, DDX46, MCM8, RBBP5, HCCS, ERICH1, RBL1, PLEKHH1, MBNL1, TMCC3, THRAP3, TSR1, ZNF692, ZNF280B, MINDY1, RAPH1, DLGAP4, CMTM7, MYCBP, GSTM2, PIK3CD, CDK13, PLAT, CPNE5, ZNF708, RIMKLB, FAM117B, FGFR1, CYP1A2, SPAG9, OSBPL3, HSF5, KNOP1, TAB3, COL8A1, GFOD1, ZNF675, SMAD1, MANEA, LPP, SLC1A5, BRPF1, AKAP10, NFE2L3, EXOC7, CHD7, FARSB, ENTPD4, NDUFA5, ERO1A, SMC3, SLC12A6, CLK1, ZNF346, METTL3, FYRD1, MORF4L2, MNT, SERPINB6, RBM26, MAN2B1, ANKRD36B, EXOC3, GNL3L, LATS2, DYNC1LI2, NUMA1, DCUN1D1, DCP2, SF1, ZC3H7B, BICD1, NLGN3, RTTN, WSB2, MICAL3, SNN, BAX, BOD1L1, NEK4, ZC3H11A, FAM110C, ARK2C, PHKA1, CLNS1A, GSE1, TNFSF11, MLXIP, MECP2, ANKRD9, YBEY, HRK, TBC1D22A, COL7A1, PSME4, SFXN4, ALG1, SLC25A46, ZNF195, PARVA, AP1AR, LONP2, ARL17B, SLC2A14, PWWP3A, BAG2, CRYZL1, GATAD2B, STEEP1, ENPP5, PWWP2B, FNDC3B, SLC5A3, ANKH, SRSF8, RFXAP, ACKR3, ZBTB4, ISL1, ZKSCAN1, PEX3, NFKBIA, ADARB2, SLC25A36, DLG1, TAFA3, ODF2L, ZNF10, MTHFSD, IQGAP1, IL6R, MFSD1, SPG21, TNRC18, ZNF518A, LUZP1, PLXNA1, TMEM256, OCIAD1, CTSB, PLXNA2, C1orf122, MED29, GABRE, CDKAL1, GPHB5, PRKAB1, HERC4, PRDM15, AKAP1, RELL1, CA12, DZIP1L, GNPDA2, RACK1, SLC25A40, EXOSC6, BTN3A1, DTWD1, HNRNPA3, RORA, RBM27, ANXA11, ASXL2, SMC5, MAPKAPK3, BCL6, PCLO, SPDYE1, ESCO1, ZNF827, PRKAR2A, POMT2, DHX57, AP1G1, FZD1, RHOU, GLOD4, TMED5, PON2, ATP2B1, RBM22, PLPPR4, NALCN, HAL, VMP1, SNRNP200, FBXO9, C4orf33, UGP2, SLC7A5, ITPRIPL2, IRF2BP2, DCLRE1C, RIMS1, PIEZO1, ZNF618, TOX3, WDR11, E2F4, SLC52A2, CDK10, FOXJ3, TMC6, CRCP, PAK1, TSC1, TM9SF4, MKLN1, SET, FOXP2, KLK13, NRDC, RAB40C, TMEM260, NUDT10, TMEM44, SCMH1, ATP5F1C, ATP13A3, DMXL1, COX5B, TPD52L2, NBPF10, HHAT, EFCAB6, FAM161A, CHD2, TMEM154, CLIC4, UBAP2, RNF145, EIF4A2, SENP7, TMEM201, MRPS5, TBX3, BATF2, TRAM2, TLL1, EIF3M, B3GAT2, SLC60A2, KIF23, UBN1, LRCH3, CFDP1, TSC22D2, AGRN, LMO4, SLC22A15, ESCO2, MMAA, SCAF4, ZNF713, TRIO, CEP164, RLIM, ZNF700, ANGEL2, PSPH, TUT7, NELL2, MAP4K4, SGSH, MRC2, BACH1, SLC11A2, DSG2, LCA5, NISCH, DLEC1, IL7R, CES2, PPP1R9B, RAI14, USP10, TTC3, TAF1D, RHBDD3, CBFA2T2, NDUFS8, GPALPP1, MARCKS, BCL2L2, IMMT, CNN3, KLF3, SCN1B, ATXN2L, NUP153, MINK1, RANBP2, MAP3K20, ZNF165, DOT1L, NAA25, ORAI2, LMBR1L, CALU, CD9, CENPF, UBE2I, PAPLN, IPPK, JARID2, FLNB, THRA, CDA, COL4A2, RBM41, CHD4, STXBP4, ZBTB35, PLAGL2, RASAL2, RSRP1, RDH13, FBXL3, GOLGA4, CELSR3, TMEFF2, OGA, AKAP11, ZNF333, TPGS2, BPGM, ZSCAN29, FANCA, TMEM63A, CCNL2, PRPF39, CADM2, HIPK2, ZNF44, PTPN11, RABGEF1, SYTL4, SCAF11, CFLAR, NPEPPS, FOXK2, TMEM144, ID4, PTCD1, B3GALT6, CYCS, TPR, A2M, SQSTM1, SYNE2, ATXN7, ZCCHC7, SEC14L1, TCTN1, ANKRD28, ZFHX3, DENND1A, TBC1D22B, KRT10, HPS4, ADAM17, MIDN, PIP4K2A, RSBN1, PGF, FOLR1, CDC42EP3, CAMK2N1, MST1R, SLC44A1, DNAJB1, AKIP1, NFATC2IP, TMED10, SUSD6, DENND1B, CNTRL, PSD3, PTPN12, RAB11FIP1, ERAP1, BRD8, BCL2L11, SPTLC3, ZNF28, SMCHD1, RAB18, PPHLN1, SATB2, UBALD2, MPHOSPH9, DICER1, PDE7A, WSB1, CEACAM8, NEK1, SMARCA4, CCAR1, NMT2, PPP6C, MED13L, BRD2, TTI1, ABHD11, TRAF4, RUNX1, PXK, ZNF12, AGAP4, C15orf40, FAM221A, NOP56, ILF3, SFXN1, AACS, HNRNPDL, GNAS, SPRY2, CHST3, C5orf24, SPEN, OSCAR, GLRB, TJP2, LAMP1, ZNF786, HSP90B1, CDK3, RALGPS2, EXT1, VAV3, SPTBN1, USP33, UCK1, OTOS, ZNF277, IL12A, PAPPA, SLC2A3, VGLL4, PELI1, ERP29, RPL38, KLHL29, EIF2S3, PRG4, ZSCAN4, SLC20A1, ABCA5, DNAJC18, POLR2J, U2AF1, MACF1, CCNT2, GP2, GOLM2, MPZL1, ARL15, SFPQ, ART3, NUAK1, CCDC180, LDAH, KLHDC4, TSLIG3A, RBBP6, ANKRD20A1, MYO1D, TAF9B, ZMYM5, NFKBIZ, TBL1XR1, GTF2A2, PIK3CG, ZNF124, GPATCH2, NOS1AP, PACS2, GCNT7, SNW1, RC3H2, CDC25A, PSMD7, SOX4, KGD4, NF1, RSL1D1, ATP1B1, MEGF6, CALR, KIAA0232, TAF1C, EHF, SLC35D4, HEG1, CTPS1, INTS4, TP53RK, G3BP1, NSUN6, STAU2, BRD10, PRKAR1A, CNOT7, UBE2K, EID2B, PTGS1, PSCA, NKAPD1, MRPL38, RPL39, SRF, E2F2, MDN1, ZNF233, NUP54, SFXN3, BAG4, CDK4, ANKRD13A, EIF3C, PRDM5, USP1, BBX, PHF14, CEP95, XRCC5, RRP1, CPLANE1, ATP5IF1, MED17, DUSP4, SMURF2, SRGAP2, SSR3, FLT1, RAB26, SOBP, UACA, IDH1, MTMR7, ATOSB, ENOSF1, HNRNPD, EIF4A1, TNPO2, PNISR, CLEC11A, PRKD3, FLVCR1, NLRC5, SENP3, AKAP13, PRKAG2, FUBP1, TMEM74, DENND5A, NME6, LUC7L3, PPP2R2A, TRMT10B, PRPF38B, PYGO1, SEMA4D, ALDH8A1, ATM, BEND7, CRELD1, CACNG7, ZEB2, ZBTB40, DCAF8, CSPP1, MKNK2, ETV6, VPS13D, PSMB7, ARID2, ALMS1, RPS15A, CDK5R1, SYMPK, BCL2A1, NASP, SOS2, GANC, BNC2, CENPI, DENND4C, CMIP, ANPEP, NPAS3, GAD1, RAPGEF2, ALG14, RNF170, MTCL2, SRSF11, DNAJC22, CDKN1B, KLHL27, EPG5, BIVM, RAVER1, CYP3A5, TP53, MDM4, MYO10, GAS2L3, ORC2, QSER1, DNAJC1, ZNF532, PHPT1, STT3B, PHF20, NSUN4, WDR41, SSBP1, WASF1, NR2C1, GIGYF2, IL1R1, ACACB, FOXN3, PAXBP1, SOX2, PCDH9, ST3GAL3, KMT2E, PJVK, TANC2, TOR3A, CDY2A, EP400, CEP97, STXBP5, CXCR4, ARSB, SUGP2, OFD1, TRIB1, SLC35E4, MYCBP2, TGFBR1, TMT1A, GTF2B, ZNF274, FLRT3, CCNG1, BLTP1, CHST12, FAM222B, SLC26A7, MIB2, ATP5PB, ABCC2, IAH1, FANCM, PSMD10, TMTC3, RAC1, DCAF6, ITGB1, ZNF805, PDE4C, FOSB, SLC25A27, MZT2B, TTC14, CYP1B1, HSDL2, ZNF22, COX16, NAV1, ZNF567, GSTM3, RIOK3, FBXW12, EIF3A, PDXDC1, GON4L, HOXB6, FDFT1, ZNF85, PLCB4, NCDN, RAB1A, GOLGA8A, NDUFAF7, FAM9B, DDX17, SS18L1, OTUB2, POLR3A, HECW2, CAPRIN1, NSD1, ZHX3, MBD3, SCFD1, JMJD1C, NDE1, CDK5RAP2, FAM13A, ADO, TASOR2, NCOA7, SATB1, ANKHD1, CHD9, PTMA, FHIP1A, CDV3, KLF13, SCARA3, SLC25A37, DBT, VEZT, LARP1B, EGFR, SMAD2, PDPK1, MAPK11, ATRX, LAMB1, C1RL, PCDH7, NFIC, SLC15A2, SNRPA, SMAD4, ZC3H6, CTTN, FNBP1, CLSPN, UBE2Z, IGF2BP3, PHKA2, RPL37, SNRPN, KMT2C, DDX50, CASP7, LRP11, CUL3, MAPRE1, SP140L, CEP152, RPL23, ZDHHC11, MID1, SOCS1, SUCLA2, RBBP4, EML5, CHTF18, GGA1, PILRB, PPA2, APLP2, NET1, PLCXD1, ACVR1C, SETD5, OBSCN, TPP1, MMD, CNNM2, HNRNPC, SLC22A3, UBR4, ATP8B1, KICS2, SETD6, SYVN1, GARNL3, ZCCHC2, P4HA1, CCDC14, CSAD, SMIM14, DOCK9, MEF2D, SOX6, CMBL, DIAPH1, ASPM, SUZ12, TMTC4, ITGB8, TMF1, SRGAP1, MOB3B, TMA7, CPS1, PPRC1, HOXC9, SECISBP2, EXPH5, ETV1, TTLL3, TGIF2, WNT1, GTF2H2, ZBTB7A, SLC7A1, FGF18, PRR23E, TTC27, GLMN, UNC45A, HNRNPL, TRA2A, GRAMD2B, ZNF107, ERLIN2, ANKRD13C, TGFBRAP1, SLCO3A1, SPIRE2, KDM2A, GPATCH2L, CFHR2, CEP162, PPDPF, COL4A3, ANAPC5, SFI1, SPN, ZNF430, UBE2L3, PARP3, GSPT1, RAF1, DENND11, OSTM1, SESN2, MUC6, UBA6, SPAG11B, GPR161, EGLN3, KDSR, SLC6A14, PPP1R3A, CUX1, FBXO7, AKT1, SLC16A3, KCNJ2, UBQLN4, CELF1, SCUBE3, PTPN13, THOC2, RASEF, SRSF1, ANK2, ARF1, SDCCAG8, DALRD3, ABLIM1, MFGE8, RAB6B, IFT27, RAD21, SLC26A11, YIPF3, TRIM4, OTUD7B, JPH3, TRPC3, AKIRIN1, ADAM33, CREB1, N4BP2L2, TNS1, ATF6, LRRC37A2, RAB11FIP3, JAKMIP2, TTBK2, SLC35D2, RUFY2, NUP85, RMND1, PPP1R3E, SCD5, GNAQ, NFYA, FAF1, EID3, INTS10, SCNN1A, LNPEP, MAZ, MED31, SLC22A25, SPIN2A, SHOC1, USP31, B2M, ATMIN, DCN, LMO7, ZNF304, SLC25A34, PIK3C2A, SNAP25, CLK4, VMA21, FBXL17, PGAP1, KIAA1549, IKZF4, GIT1, TOB2, SH3RF1, EPHA3, PFKFB2, NUCB2, FAM133A, ATP1A2, MYLIP, KCNRG, NMNAT1, MT4, DNASE1, RBM25, HECTD3, SLC9A1, NBPF12, BRCA2, GOPC, ZNF580, PLCG1, REV3L, IGF1R, IDS, KDM4B, KIF13A, RESF1, MYO19, MKRN2, ZNF254, LIMCH1, USP42, KRT14, KRT18, TEFM, ABCC10, FBXO45, IFNA1, AHI1, RPL14, SEC61B, MLLT3, E2F3, LAMC3, MED26, PFDN1, PHYKPL, TTC17, CFAP69, TMEM86B, ELMO2, PHF20L1, STARD13, PLA2G5, ZNF133, EIF3I, OXTR, NIPBL, TIMM8A, SLFN5, SCN4B, PTPRO, SMC4, SRSF7, TMX3, WDR90, GLG1, KBTBD7, RABL6, COA1, ZBTB47, AFF1, CD44, TAMM41, AKT3, CDC42BPA, RNGTT, CEP295, PLEKHB2, RREB1, B4GALT6, ZNF30, NCAPD2, POLR1B, GPM6B, RBM39, ZNF816, EEF1A1, MARS1, NOL4L, SRSF4, ZMYM2, RUFY3, GTF3C6, JAG2, RORB, TOP2A, CANX, EYA4, ZNF641, PARP11, APBB2, RICTOR, MAP1B, MKNK1, CSRP1, APMAP, SURF1, LAMA5, DNASE1L1, PRSS1, CCDC90B, LRRC14, PCSK6, RAP2C

Column: EC-18-0329-s002.xlsx-OB_miRNA_targets-Unnamed_28
Caption: Supporting Data 1
Genes (289): GNA13, ATF6, RNF10, CANX, EIF1AD, SEMA7A, RHBDF2, MIEF1, TSC22D3, BICD2, USP44, MSH6, GNPAT, MOB3A, TRIM44, HLTF, KLF4, CDK6, TARS2, MGMT, CYTH2, GOLGA7, EIF3B, FOSL2, SIN3B, CTNNB1, BRWD3, HNRNPUL1, ZC3H11A, TXNRD1, UCKL1, MDM4, CEBPB, OSBPL8, NOVA2, BRAF, VEGFA, PACS1, ABHD3, RBM12, RBCK1, FAM184A, PPP1CB, FNIP2, DOK3, ACSL1, BCAT2, USP38, GATAD2A, MKNK2, DSG2, DONSON, ESR1, TNRC6B, EXOC5, TJP1, SRCAP, GIGYF2, SYTL4, PPT2, MTSS2, C2orf42, OAT, CCND2, SPEN, RPS6KA2, LRATD2, RGS5, OAZ1, IPO8, ZNF513, WWP1, BZW2, GRWD1, PTBP3, PURB, SLC5A3, RIMOC1, TMOD2, CCNI, H2AX, STOML2, NUCKS1, NSD1, KLHL15, ZFHX3, IRS4, DCBLD2, SKI, PRKCA, GNPDA1, HNRNPU, FLRT2, TRAF5, ZNF148, DNAJB6, RABL6, CDC42EP2, SCAF4, TTN, MIGA1, ADNP, MRPL37, UHRF1, RMND5A, JAK2, P4HB, TBL1XR1, WIZ, MTMR4, NEURL4, TLX3, HIPK1, THAP12, ZKSCAN1, NFIC, KNL1, CIRBP, SLC7A5, TJP2, EGR1, TMEM70, YLPM1, SLC49A3, VANGL1, ITGA7, MARK3, PTPRZ1, TTYH2, ENTPD5, TAF8, COL1A2, MCFD2, FTH1, CSE1L, PTPN11, MECP2, PAQR3, PSME3, URM1, KMT2D, MPST, PABPC3, PKM, VPS13B, BEND3, IRF2BPL, DDX42, ADAM9, FUBP3, DBT, TUBD1, PISD, RPL37, AGL, STX3, IFFO2, TIMP2, DHCR24, AHNAK, STON2, SOWAHC, ZBTB35, CUX1, ZMAT3, C2CD5, RPIA, NASP, CDCA2, BCOR, PLOD2, UBE3C, PIGG, DCAF15, IPO7, CRK, FN3KRP, XPOT, AMMECR1L, COL4A2, STK35, CCDC71L, GBA1, PTBP1, AACS, TLE1, ZKSCAN8, ZNF219, TARBP2, EFHD2, PHC2, TNFRSF10B, VEZF1, TNPO2, KTI12, TMED10, SFPQ, YOD1, EIF3I, HSD17B12, TARS1, RRN3, PWWP2A, TCEAL9, NSD2, PRKACA, UBXN2A, GMPPB, SLC20A1, SLC19A2, SATB1, SPATA2, UGCG, KIF7, IVNS1ABP, ATF7, FOXN2, SLC7A11, POLR2A, RAD21, PHF12, PRNP, PITPNM2, ZNF638, BIRC6, ACSL3, ATN1, PRRC2B, ZNF367, PI4KB, AZIN1, TRAM2, SEL1L, BCL9L, BIRC3, ACIN1, TIA1, EIF4G2, TAF4, PLAGL2, TMEM33, DPY19L4, B4GALT6, TEX10, LPP, PCYT1A, XPO1, MAVS, ZFX, PRLR, MTDH, PSAP, PHF20L1, PSMA2, HNRNPA2B1, ACSS1, PDHA1, ATP2A2, STAT1, CRKL, TBL1X, LMAN1, RYBP, ENAH, DMTF1, MRPL42, RAC1, ZNF462, DTD2, ZDHHC5, CAND1, NOL4L, ZBTB34, DCUN1D2, NOTCH2, ADCK1, COPZ1, PTK2, SETD1B, EEIG1, HNRNPM, TET3, UNC13A, POLR3A, WDFY1, ARPC2, MID1IP1, GET1, MRPL19

Column: EC-18-0329-s002.xlsx-OB_miRNA_targets-Unnamed_29
Caption: Supporting Data 1
Genes (289): SPATA2, JAK2, ZC3H11A, EIF3I, FLRT2, ADNP, ARPC2, IPO8, ATN1, PTPN11, EFHD2, KLHL15, UGCG, GNPDA1, ITGA7, TNFRSF10B, TAF4, MARK3, PHF20L1, TRAF5, ABHD3, RHBDF2, RGS5, DSG2, TIMP2, ACSL3, ZNF367, HNRNPU, SLC7A11, CDC42EP2, CTNNB1, HLTF, PTBP1, OSBPL8, ACIN1, TXNRD1, SATB1, P4HB, DBT, URM1, SLC5A3, ZNF462, VEZF1, CIRBP, VEGFA, ACSL1, TSC22D3, EIF3B, XPOT, SEL1L, OAT, ZKSCAN8, POLR2A, USP38, IPO7, MRPL19, CAND1, PSME3, SFPQ, CSE1L, GMPPB, TARBP2, WIZ, MOB3A, TCEAL9, PHF12, NUCKS1, ZNF513, PRKACA, LPP, DCAF15, PABPC3, TTN, FAM184A, PISD, WWP1, CCNI, MRPL37, AHNAK, RPIA, MSH6, EIF4G2, PDHA1, RNF10, ZKSCAN1, TMED10, AMMECR1L, PHC2, ZNF219, COL4A2, RPL37, ESR1, ZDHHC5, SLC20A1, C2orf42, CRK, RMND5A, BCL9L, UBXN2A, HSD17B12, SIN3B, EGR1, ADCK1, VPS13B, TAF8, TMEM33, PTBP3, TARS1, MKNK2, AGO1, TEX10, GATAD2A, STON2, TNRC6B, SEMA7A, COPZ1, TJP2, CRKL, TBL1X, DONSON, EEIG1, GBA1, LMAN1, KMT2D, TRIM44, NASP, MPST, COL1A2, CANX, ZBTB35, KIF7, RBM12, WDFY1, MGMT, BIRC6, SPEN, MCFD2, PI4KB, MIGA1, AGL, ATP2A2, ATF7, CYTH2, SLC49A3, DNAJB6, IVNS1ABP, HIPK1, PPP1CB, NSD1, DCUN1D2, RYBP, NOL4L, NEURL4, XPO1, MRPL42, GET1, BICD2, SYTL4, OAZ1, SRCAP, BCAT2, BEND3, SLC7A5, MTMR4, TTYH2, GIGYF2, USP44, PRNP, PAQR3, HNRNPUL1, BRAF, STOML2, PLOD2, MDM4, TMOD2, FTH1, SLC19A2, MIEF1, EIF1AD, DOK3, NFIC, PITPNM2, GNPAT, GOLGA7, BIRC3, MAVS, ADAM9, KLF4, CEBPB, DPY19L4, PSAP, GNA13, BZW2, VANGL1, RBCK1, TJP1, UNC13A, BRWD3, CDK6, TUBD1, H2AX, TLE1, PSMA2, ACSS1, ENAH, TLX3, AACS, ATF6, B4GALT6, PURB, NSD2, DCBLD2, SCAF4, LRATD2, YLPM1, YOD1, IFFO2, PKM, KTI12, PCYT1A, PWWP2A, RAD21, PTK2, TRAM2, GRWD1, SETD1B, H2BC6, TARS2, ENTPD5, POLR3A, SKI, UCKL1, FUBP3, DTD2, DMTF1, KNL1, PPT2, PIGG, STX3, C2CD5, PRLR, CDCA2, ZFX, TIA1, IRS4, MID1IP1, RAC1, MTSS2, DDX42, THAP12, PACS1, CUX1, ZMAT3, TET3, HNRNPM, SOWAHC, CCND2, PTPRZ1, IRF2BPL, UBE3C, FN3KRP, STK35, TMEM70, RIMOC1, BCOR, DHCR24, ZNF148, NOTCH2, HNRNPA2B1, FNIP2, ZNF638, RPS6KA2, TBL1XR1, EXOC5, CCDC71L, NOVA2, MTDH, ZBTB34, MECP2, STAT1, PLAGL2, AZIN1, ZFHX3, TNPO2, PRKCA, RRN3, FOSL2, RABL6, FOXN2
